Source: Rummagene, which extracts columns of genes from supplementary tables. Genes are given as human symbols even where the study used another organism, and not in the table's order.

Genes (1620): LMO1, RSU1, PITPNC1, LRRC30, OPHN1, FAM76B, TRIML1, WSCD1, IL1RAPL1, BBX, CPA3, TBC1D23, C1orf87, OLFM4, KIZ, DCDC1, RBBP6, SIL1, SYT1, SUCLG2, PTPRG, SLF1, CCSER1, RWDD3, TPRG1, PDZRN4, DNAH5, ANKS3, ATG5, CILK1, LRP6, TBC1D16, HHIP, CDK14, GCOM1, PCDH10, MEGF9, IHH, CEP162, ZFPM2, TRPS1, MRPL46, SLC24A2, IGSF11, ASPG, KYNU, DCAF12L2, KCNJ2, GPC6, EVX2, HNRNPA3, ZNF429, SCRG1, RIMS4, TOM1L1, MACROD2, MPPED2, TASL, WT1, ACTL7B, SOX14, NKAIN3, CLDN12, MSR1, ABCB5, CCDC158, OPA1, FAM135B, CACNG3, HNF4G, FANCF, CDKAL1, APTX, NDUFS4, NFASC, PEX14, ANKRD11, ZNF704, KLHL29, KLHL6, ADGRL4, FBXO33, PDE11A, TUSC1, FSCB, PDSS2, CHMP2B, TMEM114, PSMD7, TIAM1, FSTL5, HNRNPD, H2AC25, SPIDR, NR4A2, PRDM8, VAT1L, KCNMB2, CDH22, ZNF608, DDO, TSHZ2, RBFOX2, LCLAT1, FBXW11, VTI1A, MYCN, KCTD12, KCTD8, HRH2, SH3TC2, CYRIA, HSF2, SIX4, RAPGEF3, TRNP1, FBXL17, PLD5, KLHL1, EPHA4, STX8, CDC14C, KLF12, DLC1, STAT3, TECRL, MAST4, ADAMTS1, ZNF521, ASXL3, CHMP4C, PKNOX2, SLC26A7, GPR101, FBXL4, RNF220, ARX, CDH4, ASB18, ZNF257, DNAAF6, ZNF518B, PAX1, CD47, CRPPA, ANKRD30BL, GPATCH2, PTGER4, ADAMTS18, FZD8, PKM, GOT2, DEDD2, MAGEC2, GLCCI1, RPS6KC1, CPNE7, SMARCE1, AFF3, DMRT2, NOX4, F13A1, CAMTA1, ATP9A, RBMS3, HIBADH, AK8, TTC39B, DGKB, C1QTNF9, TRIO, EEF2KMT, COG6, DUSP26, DCBLD2, SH3GL2, ISX, GPR156, PLEKHA5, ARRDC4, DCTD, DES, FHOD3, PPP3CA, TMPRSS15, EFR3B, ADRA1D, ERI3, ADARB2, DDX18, SLC24A4, CTBP2, SPATA6, RMI1, GPR174, PRPS1, TYRP1, POU3F3, EXOC6, WDR7, KLF7, SYTL4, PELO, CSMD1, PLSCR5, C14orf180, DIPK2A, PARD3, L3MBTL4, PTBP2, LRATD2, DTWD2, EPM2A, TBKBP1, BTBD3, ELAVL2, SDK1, TMEM182, DKK2, KCND2, EHF, TFEC, WNT2, VWA8, FAM204A, DMRT3, ZFP64, CDH18, PCDH8, PSD3, TTLL5, ITPR1, DLGAP2, TMEM178A, PCDH20, ZBTB16, CEMIP2, VWC2, TBC1D22A, KIF2B, CNTN6, PMFBP1, DUSP16, DPH5, ZNF804A, RAB38, LPP, ST8SIA2, ASTN2, DGKG, LHFPL3, FGF13, PACRG, MED27, SFRP1, EOMES, PRNP, TOP2B, SESN3, CETN3, ID4, INHBA, GKAP1, PNOC, GABRA2, FAXC, OR8J1, MYL10, SORL1, CDH2, OTOL1, PLEKHA6, DTNBP1, EIF3H, CSNK1G3, LY86, COL4A6, FJX1, BNIP2, HAO1, MON1B, NDST4, TENM2, BBS9, AGAP1, ZC3H3, ZIC1, HPSE2, DDHD1, PLCL2, DOK5, COX7B2, REST, TRIM29, DORIP1, ESRRG, COLQ, ST6GALNAC3, ALG10, FOXP1, CCDC171, LRPPRC, EPHA3, CDH6, RNF145, BACH1, HSPA13, UPK2, LRP12, RHOB, KIF26A, ANXA1, SPANXC, BTG1, SDK2, CDKL5, QDPR, EYA4, HDAC9, SLIT2, DACH2, MEIS1, SOX1, LRRC7, EPHA6, ASTN1, GBX2, IRX2, HGD, PMS1, CMC1, RHOG, NEIL3, CLCN2, ARL6IP6, GABRG2, FOCAD, POU4F3, ATP1A1, NHEJ1, AGTR2, GORAB, TMCO5A, ADAMTS2, APOB, FREM1, CASZ1, SSTR1, SRSF6, MGAT4C, ASB3, APCDD1, TMEFF2, GPR39, TFAP2B, SEM1, MSC, ZIC5, TBC1D32, OSR1, CAAP1, C12orf42, EBF1, KCNA4, SPTSSA, CDH13, PRDM14, SHOX2, HTR1B, MEGF10, IFT81, GFRA1, STMN4, FCRL2, PLA2G4F, MLN, ARHGAP21, MMUT, IKZF2, BMPER, ZNF516, LRIG3, TCERG1L, UBR3, NKAIN2, SPATS2L, EDIL3, PRDM1, DAB2, TSPAN5, PCDH18, APP, DERA, GRIK4, ONECUT2, LIPG, PSMD14, SOBP, ZNF770, TPH2, ZNF407, CDH23, HHAT, KIAA1217, POLR1F, PRMT6, FOXS1, PPTC7, MROH9, CSTPP1, SULT1C4, EFCAB11, EIF4E, SNX16, NUS1, TBX3, ETS1, PTCHD1, SYT10, MAP3K7, SORCS1, ZC3H15, HTR1E, ARMH3, SLC25A21, KIF26B, RPRM, PROX1, PLCB1, CD82, EPHA7, CD69, CPSF2, GFRAL, TNFRSF21, WDR1, COL11A1, PKHD1, XYLT1, MMP16, FKBP5, HS3ST5, MEGF11, CAND1, ARAP2, C4orf33, FAM110B, PRICKLE1, TCF4, VPS35L, PLEKHM3, SGCG, SVBP, WARS2, CREB5, SNX19, GATB, HS3ST4, RFC3, POM121L12, NFIA, PKD1L2, BACH2, ITGB4, ICA1, ZNF648, TTN, INPP5A, TLE4, FSHR, MSI2, YWHAB, BARX2, ZDHHC15, EPHA5, FUT8, CCT6B, SNTG1, RNF144A, PTPRK, PDHA2, ASXL2, INO80D, AADAT, MSRA, CRIPTO3, FRMD4B, SCAPER, DROSHA, MACROD1, ATP10B, ZHX2, SLC17A6, CAMKMT, BRINP1, SMARCA1, PLPP3, IGF1, GRIP1, BNC2, MZT1, CHL1, BRINP3, TRIB1, TRIM24, AP5Z1, ROPN1B, ANAPC10, DDIT4L, WDR41, WSCD2, GXYLT1, EGFLAM, LRRN3, USP46, CHD6, LRRTM4, SEMA6A, SLC10A1, XIRP2, ADCY8, HCCS, LNPK, DOCK3, CPE, CACNG2, GAD1, NR3C2, TMEM132D, PSMF1, CNTNAP2, TAFA1, CALD1, HS1BP3, LHX5, ANKS1B, POU6F2, SKAP1, DYNC1I2, TAFA2, TENM4, ANGPT1, ACVR1, HIVEP1, SMC2, ARSJ, SIM1, MKNK1, KLHL24, AMZ2, CDH20, ZBTB20, DMD, CYLD, SLC39A10, NRXN1, CBLN4, ADAMTS17, ZFYVE1, LDLRAD3, NR0B1, LAMA4, METTL4, NPSR1, TAF4B, TNR, GRM8, GALNT5, SPOCK3, TMEM161B, ITGA4, OPCML, KCNH8, CD1D, UBALD1, GLUD2, H3-4, SYT4, HOXD9, KCNJ3, MID1IP1, TBX18, SMIM21, RPL10L, QKI, LRMDA, GPC4, NCOA2, KLHL4, FAM9B, FERD3L, INSC, AUTS2, ROCK2, LDB2, RAB11FIP2, NSD3, PARD3B, KPNB1, NBAS, FOXB1, GOPC, KLHL14, ZNF674, SMG6, FHIP2A, PREP, TSPEAR, LPAR6, LAMA3, MAGEC1, GORASP2, CDH10, SDCCAG8, PLA2G4D, WDR75, ZMYND11, EXOC4, PKN2, AATF, EDNRA, NCAM1, SUDS3, SPANXN4, PCDH9, DEFB116, TNIK, TMTC2, MELK, TENM3, CBLN1, PRDM16, PDCD6IP, ALCAM, RAPGEF2, GLIS1, RGMB, HABP2, ZFP90, WDR45, SLC35G2, SLC6A9, SV2B, HS6ST1, B3GLCT, BARD1, TRHDE, MAB21L3, SLC10A2, ADAMTSL1, HSFX1, LRRC3B, TSHZ3, CDCA7, UGT2B28, CDX2, COX7C, LARGE1, PDGFRL, ROBO2, SMAD2, NAV2, VRK2, PLA2G4A, TRPV3, GCC2, MKI67, ZDHHC1, TGFBR1, GMDS, RUNX1, ACTRT2, LRRN1, PRDM9, ATP5MC3, PAX6, KCNU1, TMEM131L, TNS3, TUSC3, UACA, MSI1, PHOX2B, FAM107B, ZNF124, BCAS3, ERRFI1, THSD7A, ERBB4, DCSTAMP, VPS50, SPRY1, ANKS1A, AZIN1, RBM46, LIPC, DAB1, NEUROD1, LRATD1, SLCO3A1, AGXT2, TEX29, CHRNB4, SRBD1, HEMK2, SLC5A3, CAMK2D, RXFP2, SERF1A, TBX15, FSIP2, KIRREL3, RNH1, TMEM232, SLITRK1, DLG2, RORA, USH2A, PEX2, TANGO6, MEIS2, ATPSCKMT, NOA1, MECOM, VGLL3, USP9X, GALNT11, PEPD, CAPRIN1, TBR1, TOX3, ARHGAP20, GLIS3, ZHX3, BCOR, NBPF8, DPP6, NECTIN1, SAMD5, RSPO4, PTER, FOXG1, RAPGEF5, NKX6-1, RIMS1, CDC73, LRRC4C, STXBP6, SLC35F5, TRIM44, IMPG1, CENPW, ITGAV, TMEM26, C1D, CCDC85A, MYOF, PCDH1, WNK1, C11orf87, ITGA6, ASAP3, HS6ST3, C12orf56, HS3ST1, EDDM3A, METTL2B, EIPR1, HTR2A, RERGL, SIX1, NUP210, SCFD2, KHDRBS3, OTOP3, PAX3, PCDH17, ACKR3, MVB12B, GCFC2, NNT, PAX8, GLI2, MAGED4B, ACTRT1, STK33, C1orf35, METTL8, LRRC58, CD180, GFRA2, SLC28A3, NPVF, FGF18, PTCHD4, METTL24, PLCB4, TBL1X, THBS4, ULK4, DNAH11, ERC2, NUP35, TSN, SYT9, EGLN3, TSPAN9, SKAP2, AGMO, GRB14, MTERF1, HEATR5A, GRM7, SYT2, ATP6V1C1, INTS10, PBLD, ZMAT4, CCDC68, ICOS, KLF4, DNER, EIF3M, ADAMTS20, PPARGC1A, ZFHX4, SGMS2, SPON1, OGFRL1, STAG1, C12orf76, SEMA6D, ARL13B, ZBBX, NYAP2, SPATS1, CNTN4, PARG, UBXN2B, TENT5A, MEOX2, IL1RAP, KMT2C, POU1F1, DOCK10, SEL1L, PDE4D, SMAD7, PALLD, MAGEB18, NSUN3, MAGEA11, CREB1, DIAPH3, PACSIN2, GPAM, ADGRL3, AGBL1, FAN1, DNPEP, CHST9, MYO3B, SORCS3, TYW3, ANKRD30A, HIVEP2, LRRN2, PTPRD, PTPRT, PRTFDC1, PLXNA4, NFAM1, SNTB1, SLC25A13, RBMX, BRINP2, NFE2L2, GALNT10, NRP1, NRP2, CELF2, CAMK1G, WDR72, JAG1, FOXN3, VPS41, COL25A1, CSTF2, CEP44, GSDMC, CASK, AKR1D1, GLP2R, PIK3AP1, GALNT14, EYS, GASK1B, ARSI, SPTLC3, MAT2B, GRIN2A, RPS6KA3, C6orf118, EFS, SPATA17, CA10, FOXA1, NEDD4, BCHE, LMO3, GPR139, UNC5D, NOCT, SLITRK2, ARHGAP15, CSPP1, HLA-C, ACVR2A, BCL9L, TLL1, ADRA1A, CA8, ELP4, TNC, TFAP2D, ASCL1, PARP8, PAPSS1, KCNB2, UNCX, PRICKLE2, TTC29, MBIP, MDGA2, GREB1L, COL23A1, BPGM, ADGRF1, NAALADL2, LSAMP, MXRA5, PIK3CG, IFTAP, PPP2CB, RBSN, NPY, ADGRB3, ERCC4, PTPRU, CCDC196, NEK10, COPS8, IRX3, AIPL1, SLC4A3, GRIK1, DPP10, DCAF4, G2E3, ITGB8, ASIC2, ITGB1, BEND4, ARL15, PRKN, PLS3, DYNC1I1, FOXP2, SLC14A2, IGFBP2, OLFM3, UBE2E2, DACH1, ARID1B, FCRL3, FAT3, ATP13A5, CXXC4, TENM1, MANSC1, CFAP58, PID1, AXIN2, CDH19, ATXN7L1, FIGN, CLEC14A, FBXO8, CNKSR2, PLXNA2, BCL6, ETNK1, SALL1, MC4R, CACNA1E, ARHGAP26, CTNNA2, CDH12, RCOR1, DYSF, MAF, SERTAD4, ZEB2, CYLC2, CASQ2, CNTLN, FLI1, NUP93, COX6A1, RPS29, DCC, COBL, RASGEF1B, DSCAML1, CHODL, PAMR1, LPIN3, IBTK, E2F7, NDST3, GATA3, REG3G, PBX3, ZFAND3, PRSS12, FRMD4A, GOLIM4, OR8K1, CCSER2, POU3F4, IFNAR2, ARL4A, CSRNP3, SMURF2, PAPPA, RGS18, ZNF385D, ADCYAP1, ZNF507, MEF2C, MIS18BP1, KIF27, ADGRL2, SLC39A11, TET2, CFAP299, GYPC, FREM2, IRX1, ZNF611, POU2AF2, IL20RB, PDGFC, CCDC93, SOX5, SF3A3, RHOBTB3, ONECUT1, CPLX2, FANCL, NMNAT3, SLC30A8, CBLN2, RGS9, POLA1, ZNF644, BTNL3, HS6ST2, ZNF730, SATB2, RREB1, MAGED1, MCTP1, ZNF717, VPS13B, NGFR, CEP95, NLGN1, IQSEC1, FMR1NB, LHX8, ZC3H12C, STRA8, MPHOSPH6, SPRY4, LHX2, VWC2L, CRBN, MN1, CPM, ZNF804B, PKIA, MITF, COL15A1, CLMN, SASH1, RRP15, PRDM6, APIP, ANTXR2, XKR4, MBNL2, PHAX, SP3, FGF10, PRKCA, MSX2, CDH5, ESRRB, HMGCLL1, MAIP1, HTR1F, NR2F2, PPM1B, GALNTL6, DAD1, TOX, TFAP2A, TAB2, FGF14, GJB5, CTNNBL1, MAML2, EN1, ALDH1A2, N4BP1, PRIM2, NRXN3, NMI, DNM3, UGT8, HTR7, PLA2G6, INTU, SLC8A1, TLE1, ELMO1, GPR45, DEPDC1, SEC16B, ADRA2A, MATN1, NEBL, RHOBTB1, SPATA19, ODF1, MRPS30, SUPT3H, RIPK2, OR2H2, PRSS55, NPAS3, ANXA2, PRR20A, LRFN5, PPP1R3A, GRIK2, ENOX1, PPP3CB, DYRK2, KCNH7, CWC22, GPD2, GRIK3, CDH3, BARHL2, PRKAR2B, SSTR2, GNAQ, FTO, NEDD1, ZNF518A, SCAI, MEP1B, SLIT3, RAB28, PRDM13, RYR2, LRRIQ3, GAREM1, FST, TMEM68, TPK1, ABRA, UGT2B4, TM9SF4, RARB, PRRX1, EXOC2, CSRP2, DOCK4, ST8SIA3, GALNT13, MGMT, GPAT3, KCNIP1, RASAL1, KCNJ6, ZKSCAN2, TLE3, RABEP1, AK4, TGFBRAP1, ARAP3, ZNF430, TMEM132E, CLINT1, ATP11B, TBL1XR1, CPS1, BTNL8, OR4C12, KLRF1, TNFAIP6, RAD51B, GJA1, ELP3, RBPJ, CCNC, MED13, CYP26B1, LRP8, TDRD3, NEO1, ST6GAL2, TPTE, ZNF703, SUGCT, ISL1, SALL3, ZNF618, RALYL, HACD1, AGBL4, SRRM4, PRKD1, UST, WNT5A, S1PR1, GRXCR1, IL25, GRIN3A, RGPD1, RORB, ITPRID2, TLR4, MDFIC, SLC25A36, ETV1, FHIT, XRRA1, MGAT5B, SGCD, ZFAND1, SMPD3, NELL2, VAPA, PLOD2, PGCKA1, PARP4, RTP4, KRTAP19-8, FASTKD2, ZNF365, TRPC4, SCML4, HOXA3, NDFIP2, AGTR1, ATP6V0A1, NFIB, SAFB, MED13L, DCAF8L1, ADTRP, TMEM135, FRK, SLC6A15, GALC, CDH11, CPO, SHC4, ZIC4, RBFOX1, SQOR, ZFP36L1, DYNLRB2, PPP2R2B, KLHL25, RASAL2, CAPZB, GRID2, SLC52A3, PBX1, SMARCA2, SLC35F3, EMCN, NUDT12, DCLK2, SST, PLAGL1, MDGA1, PMCH, BCL11B, CNTN3, GP2, DSC3, ATP13A3, FBXW7, TBCA, CDIN1, KIF16B, TCOF1, ROBO1, CDS2, TCF12, POT1, ABCA12, METTL15, TSPAN11, KDM4C, MCC, ST8SIA6, THSD4, PLCL1, CP, ETAA1, EIF5, NCAM2, MRPS9, SH3BGRL, IQCH, PRMT8, BPIFC, CTPS2, TANC1, RBM19, BUB3, MAFB, SLC1A2, TFCP2L1, GPR26, CHRM2, UBIAD1, CNOT4, EYA1, CENPC, NOX3, ARPP21, LMAN1, ACO1, CDC50B, UBE2NL, ABCC4, KCTD16, MTPAP, PDZRN3, CADM2, ATP23, DENND1A, KCNT2, MYLK2, CRYZ, MSTN, PRELID2, XRCC5, ACOXL, GRIA3, OXGR1, FMN1, DOCK2, NMBR, RGS3, PIRT, CNTNAP5, PTGR3, CACHD1, DHX35, GRID1, PGAP1, MAP3K8, XPOT, CYP7B1, EMX2, ERICH3, AP2B1, ATG4C, NT5DC1, FERMT1, SPRY2, GRIN2B, SND1, GLI3, ZFHX3, MCTP2, SEMA5A, ALX4, TLL2, NHLH2, CXCR4, CAVIN2, AOAH, PHF20L1, NXPE2, INSIG2, CLDN18, PRKX, SAXO5, PXDNL, PCSK5, SFMBT2, ROR1, SGCZ, FAF1, GRAMD2B, DISP3, RALGAPA2, OR4E2, PITX2, PGRMC2, SRL, SATB1, TRIM42, FGFR2, MBOAT1, CADPS2, NRIP1, CTSO, PCDH7, ACTR3B, PPP1R2C, COP1, ALK, TRIB2, ZIC3, CSMD3, FAM170A, CFAP20DC, GABPA, CLYBL, CRIM1, DEFB112, RFX3, CCNH, TAFA4, GPC3, MUSK, ADRB2, THSD7B, LRP1B, MAP2K5, VPS53, FZD1, NTRK3, TUBGCP5, VPS13C, MED30, KDF1, SMAD1, SUCLA2, ZNF22, YTHDF3, SMOC1, CCNG1, PSAT1, CDH9, TCF7L2, KDM3A, C1orf94, ZNF100, BMP2, CACNA2D3, RBM27, RIOK2, SCRT2, SPAG17, WWOX, SPANXN1, CCT8, PHB1, ADAMTS9, IQGAP1, IMMP2L, OLA1, NEUROG2, CDH8, AKAP6, POU3F2, ATOH7, MLLT3, CDC27, PIK3R1, GK2, SS18, SCAF8, TSLIG3A, DEFB118, EXT1, SETBP1, LHFPL1, OLIG3, OR2S2, TRPM3, OTP, B3GAT2, COXFA4, NRG3, PTCH1, FRMPD1, MAP3K1, ANKRD29, ZNF462, ADCY9, CFAP73, SLC9A9, EBF3, TMEM38B, SLC38A6, CYYR1, KHDRBS2, CNIH3, OSTF1, RUNX1T1, UVSSA, PRLHR, FGF20, LDLRAP1, RRAGC, LRP4, ABLIM1, LMO2, BLNK, DTL, ANKRD55, MRPS18A, GPC5, GBE1, TNP1, MYLIP, LGSN, SIPA1L3, ATRNL1, MACIR, NOVA1, DLX2, NXPH1, AFF2, FAM241A, HHEX, PABPC4L, FAM53A, GCDH, DNAJC3, PTPRM, CDH7, KIAA0825, SPRY3, RNASE4, CLSTN2, TOP1, P2RY10, DPH6, CNTN5, SOX6, IQCJ-SCHIP1, SVEP1, CEP170, QTMAN, JADE1, DCN, ZNF536, EFNA5, PIK3C3, CADM1, JAZF1, GBA3, DMAC1, EFR3A, CREBL2, MYT1L, NUDT7, CNKSR3, NR5A2, MAD1L1, HNMT, EDA, NEGR1, FOLH1, DUSP6, TXNL1, CCDC178, CHRDL1, RCN1, FSTL4, FOXQ1, TANK, HAND2, ASCC3, SLITRK6, TBX5, PRR16, PARK7, CTNNA3, PPP1R3B, IGFBP3, SLC16A7, FBXO15, IRX4, TMEM215, BUD13, LINGO2, BAGE3, BTBD9, CYBRD1, CLNK, BTG4, DPYD, SPDL1, PLPP4, HACE1
Column: 41467_2023_39946_MOESM4_ESM.xlsx-Gene_sets-Gene_set_HAR

Genes (31): KCNIP2, CACNA2D3, LINGO2, ZEB2, DNM3, CDH20, SEMA6D, SPRY4, CDH8, DPP10, OLFM3, NTRK3, GRM8, SOX5, DAB1, ADTRP, ADCY8, DGKG, HTR2A, GRM3, EFNA5, SORCS3, SEMA6A, CADPS2, KCNH5, RIMS1, NSF, TSHZ3, PTPRD, CSMD1, AKAP6
Column: 41467_2023_39946_MOESM4_ESM.xlsx-Fig_5C_F-Unnamed_0

Paper: PMC10345092 (part 2 of 2)
